Paper: PMC11750478 (part 2 of 2)
Source: Rummagene, which extracts columns of genes from supplementary tables. Genes are given as human symbols even where the study used another organism, and not in the table's order.

Column: mmc3.xlsx-Proteo_PDS_fam_ex_1-Unnamed_25
Genes (27): ANP32B, ASPM, CTNNB1, DAB2IP, GREM1, GSK3B, H4C1, H4C11, H4C12, H4C13, H4C14, H4C15, H4C16, H4C2, H4C3, H4C4, H4C5, H4C6, H4C8, H4C9, HNRNPU, MAP2, PRMT5, PTBP1, SIRT1, SIRT2, SPAG9

Column: mmc3.xlsx-Proteo_PDS_fam_ex_1-Unnamed_30
Genes (17): AXL, CTNNB1, H4C1, H4C11, H4C12, H4C13, H4C14, H4C15, H4C16, H4C2, H4C3, H4C4, H4C5, H4C6, H4C8, H4C9, PRKCA

Column: mmc3.xlsx-Proteo_PDS_fam_ex_1-Unnamed_40
Genes (31): ANP32B, ASPM, CTNNB1, DAB2IP, FXN, GREM1, GSK3B, H4C1, H4C11, H4C12, H4C13, H4C14, H4C15, H4C16, H4C2, H4C3, H4C4, H4C5, H4C6, H4C8, H4C9, HGS, HNRNPU, HSPG2, MAP2, PRMT5, PTBP1, ROCK1, SIRT1, SIRT2, SPAG9

Column: mmc3.xlsx-Proteo_PDS_fam_ex_1-Unnamed_45
Genes (9): ASPM, CTNNB1, DAB2IP, GART, GNG12, GSK3B, LAMB1, SLC38A2, TACC1

Column: mmc3.xlsx-Proteo_PDS_fam_ex_1-Unnamed_50
Genes (145): ACTB, ACTBL2, ACTG1, ACTR2, ANKFY1, ANP32B, AP1G1, AP2M1, ARF1, ARHGEF10, ASPM, ATL3, ATRX, ATXN2L, BCS1L, BORA, C1QBP, CALM1, CALM3, CAV2, CAVIN3, CBX1, CCT5, CDC42BPA, CFL2, CHCHD3, COTL1, CTNNB1, DBNL, DCTN1, DDX1, DKC1, DRG1, ERCC3, ERCC6L, FAM162A, FAT1, FEN1, FXN, FYCO1, GET4, GOLGA5, GPX1, GSK3B, H2BC1, H2BC11, H2BC12, H2BC12L, H2BC13, H2BC14, H2BC15, H2BC17, H2BC18, H2BC21, H2BC3, H2BC5, H2BC9, H4C1, H4C11, H4C12, H4C13, H4C14, H4C15, H4C16, H4C2, H4C3, H4C4, H4C5, H4C6, H4C8, H4C9, HEXB, HGS, HK2, HMGN5, HNRNPA2B1, HNRNPU, IKBKB, KIF23, LAMA5, LIMA1, LMNA, MAP2, MCM6, MFN2, MINK1, MKI67, MRPS7, MYH10, MYH9, MYO1E, NAA50, NDUFS1, NDUFS3, NHERF1, NUCKS1, NUDT5, NUP62, PALLD, PALM, PCNA, PDLIM1, PDLIM5, PEX14, PFN1, PHLDB1, PRDX3, PRKCA, PRMT5, RAB1B, RAB23, RAB2A, RAB3GAP1, RDX, REEP3, RHOT2, RILPL1, RMDN1, RO60, ROCK1, RPL6, RPLP0, RPS19, RPS5, RPSA, SIRT1, SIRT2, SLC25A4, SMARCD2, SSRP1, STOML2, SUPT6H, TACC1, TBC1D10B, TBC1D17, TBC1D2B, TOMM5, TOMM70, TPM1, TPM2, TRAM1, TUBB4B, UBA5, UBAP2L, WASHC1

Column: mmc3.xlsx-Proteo_PDS_fam_ex_1-Unnamed_55
Genes (42): AP1G1, AXL, C1QBP, CD9, CTNNB1, DAB2IP, DDX1, DDX60, ERAP1, FBXO38, GPX1, GREM1, H4C1, H4C11, H4C12, H4C13, H4C14, H4C15, H4C16, H4C2, H4C3, H4C4, H4C5, H4C6, H4C8, H4C9, IKBKB, NONO, OTUD4, PRKCA, RIGI, RPS19, SELENOK, SIRT1, SIRT2, SLC7A5, STOML2, SUPT6H, TOMM70, TP53BP1, TTLL12, ZDHHC5

Column: mmc3.xlsx-Proteo_PDS_fam_ex_1-Unnamed_60
Genes (30): ANP32B, ATRX, H2BC1, H2BC11, H2BC12, H2BC12L, H2BC13, H2BC14, H2BC15, H2BC17, H2BC18, H2BC21, H2BC3, H2BC5, H2BC9, H4C1, H4C11, H4C12, H4C13, H4C14, H4C15, H4C16, H4C2, H4C3, H4C4, H4C5, H4C6, H4C8, H4C9, UBTF

Column: mmc3.xlsx-Proteo_PDS_fam_ex_1-Unnamed_65
Genes (28): CLNS1A, CPSF7, DDX1, DDX39B, EIF2S2, EIF3B, EIF3D, EIF3I, EIF4B, EIF4H, EIF5, LSM2, MRPS7, PRMT5, PRPF3, RAMAC, RPL13A, RPL6, RPLP0, RPS19, RPS5, RPSA, SF3A2, SF3A3, SFSWAP, SMN1, SMN2, SRSF9

Column: mmc3.xlsx-Proteo_PDS_fam_ex_1-Unnamed_70
Genes (55): ACTB, ANP32B, ATRX, CBX1, CCT5, CTNNB1, DDX1, DKC1, ERCC3, ERCC6L, FEN1, H2BC1, H2BC11, H2BC12, H2BC12L, H2BC13, H2BC14, H2BC15, H2BC17, H2BC18, H2BC21, H2BC3, H2BC5, H2BC9, H4C1, H4C11, H4C12, H4C13, H4C14, H4C15, H4C16, H4C2, H4C3, H4C4, H4C5, H4C6, H4C8, H4C9, HMGN5, HNRNPA2B1, HNRNPU, KIF23, MCM6, MKI67, NAA50, NUCKS1, NUDT5, NUP62, PCNA, RMDN1, SIRT1, SIRT2, SMARCD2, SSRP1, SUPT6H

Column: mmc3.xlsx-Proteo_PDS_fam_ex_1-Unnamed_75
Genes (6): CALM1, CALM2, CALM3, GSK3B, PTBP1, SELENOK

Column: mmc3.xlsx-Proteo_PDS_fam_ex_1-Unnamed_85
Genes (20): DRG1, EIF2S2, EIF3B, EIF3D, EIF3I, EIF4A1, EIF4B, EIF4H, EIF5, FMR1, RPL13A, RPL4, RPL6, RPLP0, RPS17, RPS19, RPS26, RPS5, RPS9, RPSA

Column: mmc3.xlsx-Proteo_PDS_fam_ex_1-Unnamed_95
Genes (36): ANP32B, ATRX, DDX1, ERCC3, ERCC6L, H2BC1, H2BC11, H2BC12, H2BC12L, H2BC13, H2BC14, H2BC15, H2BC17, H2BC18, H2BC21, H2BC3, H2BC5, H2BC9, H4C1, H4C11, H4C12, H4C13, H4C14, H4C15, H4C16, H4C2, H4C3, H4C4, H4C5, H4C6, H4C8, H4C9, HNRNPA2B1, MCM6, SIRT1, SIRT2

Column: mmc3.xlsx-Proteo_PDS_fam_ex_1-Unnamed_100
Genes (15): AP1G1, AP2B1, AP2M1, APOC3, ARF1, CAV2, CD9, CLTA, DAB2, DBNL, FMR1, GREM1, HSPG2, MICALL1, REPS1

Column: mmc3.xlsx-Proteo_PDS_fam_ex_1-Unnamed_110
Genes (23): ATRX, CCT5, CTNNB1, DKC1, FEN1, H4C1, H4C11, H4C12, H4C13, H4C14, H4C15, H4C16, H4C2, H4C3, H4C4, H4C5, H4C6, H4C8, H4C9, HNRNPA2B1, HNRNPU, PCNA, SIRT2

Column: mmc3.xlsx-Proteo_PDS_fam_ex_1-Unnamed_135
Genes (7): ACTR2, DDX1, FEN1, MCM6, NUCKS1, TP53BP1, TRIP12

Column: mmc3.xlsx-Proteo_PDS_fam_ex_1-Unnamed_140
Genes (5): ACTR2, FEN1, MCM6, NUCKS1, TP53BP1

Column: mmc3.xlsx-Proteo_PhpC_314_DEP-314_DEPs_found_in_PhpC-treated_cells
Genes (314): ABCD3, ABI1, ACOX3, ACP2, ACTR1A, ADAR, ADH5, ADNP, AFDN, AGFG1, AHCY, AIP, AK4, AKAP11, AKT2, ANK2, ANXA11, ANXA5, AP1B1, AP1G1, APOBEC3B, APOBEC3D, ARFIP1, ARHGEF10, ARIH1, ARSB, ATP2B1, ATP6V1B2, ATPAF1, ATXN2L, AXL, BGN, BLOC1S2, BMS1, BOP1, BORA, BRD4, BRIX1, BZW2, C11orf96, C1QBP, CANT1, CAST, CBX1, CC2D1B, CCDC186, CCPG1, CDC73, CDK12, CDKN1A, CEBPZ, CHCHD3, CIAO2B, CIC, CNOT7, CNST, COG2, COG6, COPG2, COPZ1, COX5A, CPSF3, CSTF1, CSTF2T, CTNNB1, CTTNBP2NL, CUL4B, CYTH1, CYTH2, CYTH3, DAB2, DBNL, DCTN1, DCTN3, DDX1, DDX10, DDX39B, DDX51, DDX56, DDX6, DHX57, DKC1, DMAP1, DNAJA1, DNAJA3, DNAJB1, DNAJC1, DNAJC7, DNASE1L1, DPM1, DRG1, DST, DYNC1H1, DYNC2LI1, EBAG9, EDC3, EFHD1, EHBP1L1, EIF2AK2, EIF2B3, EIF3D, EIF4A1, EIF4A3, EIF4G1, EIF5, EIF5B, EMILIN1, ENSA, ERAP1, ERC1, ERCC2, ERCC3, ETFB, EXOC2, EXOSC2, FAM114A1, FASTKD2, FASTKD5, FAT1, FDFT1, FEN1, FKBP9, FMR1, FNBP4, FRMD8, FRYL, FUS, FYCO1, GAK, GAP43, GART, GATD3, GBA1, GDI2, GET4, GHDC, GNG12, GOLGA3, GOLGA5, GRSF1, GSK3B, GSPT1, GYPC, HCFC1, HECTD1, HECTD3, HGS, HNRNPA0, HNRNPAB, HTRA1, ICMT, IDH3B, IFIT1, IFIT2, IGF2R, IKBKB, IPO7, JOSD2, KLF16, KRR1, LARP4, LIG1, LOC102724023, LOXL1, LOXL2, LRBA, LRCH4, LRP10, LRRFIP2, LRSAM1, MAGED2, MALSU1, MARCKS, MCM6, MCRIP1, MFN2, MIEN1, MIER1, MIOS, MIX23, MKI67, MMUT, MRPL32, MRPL45, MT-ND5, MYD88, MYH1, MYH10, MYH4, MYL10, MYO18A, MYO5A, NAP1L1, NAP1L5, NDUFS1, NEMF, NOTCH3, NPEPPS, NUCB2, NUCKS1, NUFIP2, OTUD4, PACS1, PALLD, PAPSS1, PARP9, PARVA, PCYT1A, PDE5A, PEX14, PFDN2, PGAM1, PGM2, PHRF1, PLEKHO2, PLPP3, PLS1, POLR2D, PPA2, PPFIBP2, PPME1, PPP1R7, PRDX3, PRIM1, PRKCA, PRMT5, PRPSAP1, PSMB5, PUS7, RAB1B, RAB21, RAD23B, RAD50, RAMAC, RBM12, RCC1L, REPS1, RIC8A, RILPL1, RIOK2, RIOX2, RMDN1, RNF126, ROCK1, RPA3, RPL7L1, RPS15, RPS26, RRP12, RUVBL1, SACS, SEC24D, SEC61B, SELENOO, SH3GL1, SIRT2, SLC38A2, SLC3A2, SLC4A7, SMARCA2, SMC4, SMNDC1, SMTN, SNRNP200, SPAG9, SPARC, SPATS2L, SPTLC1, SSRP1, STAT1, STAT2, STAU2, STEAP3, STIP1, STK10, STMN1, STX18, SUPT6H, SYNRG, TACC1, TAGLN2, TBC1D17, TBCE, TBL2, TCP1, TNC, TPRG1L, TPT1, TRIM44, TRIOBP, TRIP11, TXNL1, TYMS, UAP1L1, UBA1, UBA5, UBAP2L, UBE2O, UBE2S, USP47, USP5, USP9X, UTP14A, UTP25, VPS39, VRK1, WASHC1, WDR3, WDR75, WNK1, XRN1, XRN2, ZC3H18, ZC3HC1

Column: mmc3.xlsx-Proteo_PhpC_314_DEP--_for_downregulation_for_upregulation
Genes (19): AK4, ANK2, BLOC1S2, BORA, DNAJC1, EFHD1, EIF5, FUS, GBA1, HECTD3, ICMT, KRR1, LOXL2, MARCKS, MYL10, NUCKS1, SPARC, STMN1, TBL2

Column: mmc3.xlsx-Proteo_PhpC_314_DEP-Unnamed_12
Genes (295): ABCD3, ABI1, ACOX3, ACP2, ACTR1A, ADAR, ADH5, ADNP, AFDN, AGFG1, AHCY, AIP, AKAP11, AKT2, ANXA11, ANXA5, AP1B1, AP1G1, APOBEC3B, APOBEC3D, ARFIP1, ARHGEF10, ARIH1, ARSB, ATP2B1, ATP6V1B2, ATPAF1, ATXN2L, AXL, BGN, BMS1, BOP1, BRD4, BRIX1, BZW2, C11orf96, C1QBP, CANT1, CAST, CBX1, CC2D1B, CCDC186, CCPG1, CDC73, CDK12, CDKN1A, CEBPZ, CHCHD3, CIAO2B, CIC, CNOT7, CNST, COG2, COG6, COPG2, COPZ1, COX5A, CPSF3, CSTF1, CSTF2T, CTNNB1, CTTNBP2NL, CUL4B, CYTH1, CYTH2, CYTH3, DAB2, DBNL, DCTN1, DCTN3, DDX1, DDX10, DDX39B, DDX51, DDX56, DDX6, DHX57, DKC1, DMAP1, DNAJA1, DNAJA3, DNAJB1, DNAJC7, DNASE1L1, DPM1, DRG1, DST, DYNC1H1, DYNC2LI1, EBAG9, EDC3, EHBP1L1, EIF2AK2, EIF2B3, EIF3D, EIF4A1, EIF4A3, EIF4G1, EIF5B, EMILIN1, ENSA, ERAP1, ERC1, ERCC2, ERCC3, ETFB, EXOC2, EXOSC2, FAM114A1, FASTKD2, FASTKD5, FAT1, FDFT1, FEN1, FKBP9, FMR1, FNBP4, FRMD8, FRYL, FYCO1, GAK, GAP43, GART, GATD3, GDI2, GET4, GHDC, GNG12, GOLGA3, GOLGA5, GRSF1, GSK3B, GSPT1, GYPC, HCFC1, HECTD1, HGS, HNRNPA0, HNRNPAB, HTRA1, IDH3B, IFIT1, IFIT2, IGF2R, IKBKB, IPO7, JOSD2, KLF16, LARP4, LIG1, LOC102724023, LOXL1, LRBA, LRCH4, LRP10, LRRFIP2, LRSAM1, MAGED2, MALSU1, MCM6, MCRIP1, MFN2, MIEN1, MIER1, MIOS, MIX23, MKI67, MMUT, MRPL32, MRPL45, MT-ND5, MYD88, MYH1, MYH10, MYH4, MYO18A, MYO5A, NAP1L1, NAP1L5, NDUFS1, NEMF, NOTCH3, NPEPPS, NUCB2, NUFIP2, OTUD4, PACS1, PALLD, PAPSS1, PARP9, PARVA, PCYT1A, PDE5A, PEX14, PFDN2, PGAM1, PGM2, PHRF1, PLEKHO2, PLPP3, PLS1, POLR2D, PPA2, PPFIBP2, PPME1, PPP1R7, PRDX3, PRIM1, PRKCA, PRMT5, PRPSAP1, PSMB5, PUS7, RAB1B, RAB21, RAD23B, RAD50, RAMAC, RBM12, RCC1L, REPS1, RIC8A, RILPL1, RIOK2, RIOX2, RMDN1, RNF126, ROCK1, RPA3, RPL7L1, RPS15, RPS26, RRP12, RUVBL1, SACS, SEC24D, SEC61B, SELENOO, SH3GL1, SIRT2, SLC38A2, SLC3A2, SLC4A7, SMARCA2, SMC4, SMNDC1, SMTN, SNRNP200, SPAG9, SPATS2L, SPTLC1, SSRP1, STAT1, STAT2, STAU2, STEAP3, STIP1, STK10, STX18, SUPT6H, SYNRG, TACC1, TAGLN2, TBC1D17, TBCE, TCP1, TNC, TPRG1L, TPT1, TRIM44, TRIOBP, TRIP11, TXNL1, TYMS, UAP1L1, UBA1, UBA5, UBAP2L, UBE2O, UBE2S, USP47, USP5, USP9X, UTP14A, UTP25, VPS39, VRK1, WASHC1, WDR3, WDR75, WNK1, XRN1, XRN2, ZC3H18, ZC3HC1

Column: mmc3.xlsx-Proteo_PhpC_fam_ex_1-Unnamed_5
Genes (19): ADAR, APOBEC3B, APOBEC3D, C1QBP, CNOT7, DDX1, EIF2AK2, FMR1, HTRA1, IFIT1, IFIT2, IKBKB, MYD88, PARP9, STAT1, STAT2, STMN1, TPT1, TRIM44

Column: mmc3.xlsx-Proteo_PhpC_fam_ex_1-Unnamed_25; mmc3.xlsx-Proteo_PhpC_fam_ex_1-Unnamed_110
Genes (26): AKT2, C1QBP, CNOT7, DDX1, DDX39B, DDX6, DNAJC1, EIF2AK2, EIF3D, EIF4A3, EIF4G1, EIF5, EIF5B, EXOSC2, FASTKD2, FMR1, GSPT1, LARP4, MALSU1, NEMF, POLR2D, PUS7, RCC1L, ROCK1, TYMS, XRN1

Column: mmc3.xlsx-Proteo_PhpC_fam_ex_1-Unnamed_35
Genes (34): APOBEC3B, APOBEC3D, CDKN1A, CTNNB1, CUL4B, DDX1, DDX39B, DKC1, DMAP1, DNASE1L1, ERCC2, ERCC3, FEN1, FUS, LIG1, MCM6, MYO18A, NUCKS1, OTUD4, PARP9, PRIM1, PRMT5, RAD23B, RAD50, RPA3, RUVBL1, SSRP1, SUPT6H, TCP1, TYMS, USP47, USP9X, XRN1, XRN2

Column: mmc3.xlsx-Proteo_PhpC_fam_ex_1-Unnamed_45
Genes (35): ADAR, AKT2, C1QBP, CNOT7, DDX1, DDX39B, DDX6, DKC1, DNAJC1, EIF2AK2, EIF3D, EIF4A3, EIF4G1, EIF5, EIF5B, EXOSC2, FASTKD2, FASTKD5, FMR1, FUS, GSPT1, HNRNPA0, LARP4, MALSU1, MYD88, NEMF, PARP9, POLR2D, PRKCA, PUS7, RCC1L, ROCK1, TYMS, XRN1, ZC3H18

Column: mmc3.xlsx-Proteo_PhpC_fam_ex_1-Unnamed_50
Genes (8): BRD4, CDC73, CDK12, CTNNB1, DDX39B, ERCC2, ERCC3, SUPT6H

Column: mmc3.xlsx-Proteo_PhpC_fam_ex_1-Unnamed_55
Genes (20): CNOT7, DKC1, EDC3, EIF4A3, EXOSC2, FASTKD2, FASTKD5, FEN1, FMR1, FUS, GRSF1, GSPT1, HNRNPA0, MYD88, POLR2D, PRKCA, ROCK1, XRN1, XRN2, ZC3H18

Column: mmc3.xlsx-Proteo_PhpC_fam_ex_1-Unnamed_60
Genes (27): AKT2, C1QBP, CNOT7, DDX1, DDX39B, DDX6, DNAJC1, EIF2AK2, EIF3D, EIF4A3, EIF4G1, EIF5, EIF5B, EXOSC2, FASTKD2, FMR1, GSPT1, LARP4, MALSU1, NEMF, PGAM1, POLR2D, PUS7, RCC1L, ROCK1, TYMS, XRN1

Column: mmc3.xlsx-Proteo_PhpC_fam_ex_1-Unnamed_70
Genes (24): ADAR, BMS1, BOP1, BRIX1, DDX1, DDX10, DDX51, DDX56, DKC1, EIF4A3, ERCC2, EXOSC2, GRSF1, KRR1, PUS7, RIOK2, RPL7L1, RPS15, RRP12, UTP14A, UTP25, WDR3, WDR75, XRN2

Column: mmc3.xlsx-Proteo_PhpC_fam_ex_1-Unnamed_75
Genes (21): BMS1, BOP1, BRIX1, DDX10, DDX51, DDX56, DKC1, EIF4A3, ERCC2, EXOSC2, KRR1, RIOK2, RPL7L1, RPS15, RRP12, UTP14A, UTP25, WDR3, WDR75, XRN1, XRN2

Column: mmc3.xlsx-Proteo_PhpC_fam_ex_1-Unnamed_80
Genes (20): BMS1, BOP1, BRIX1, DDX10, DDX51, DDX56, DKC1, EIF4A3, ERCC2, EXOSC2, KRR1, RIOK2, RPL7L1, RPS15, RRP12, UTP14A, UTP25, WDR3, WDR75, XRN2

Column: mmc3.xlsx-Proteo_PhpC_fam_ex_1-Unnamed_100
Genes (13): CNOT7, DKC1, EXOSC2, FASTKD2, FASTKD5, FMR1, FUS, HNRNPA0, MYD88, POLR2D, PRKCA, ROCK1, ZC3H18

Column: mmc3.xlsx-Proteo_PhpC_fam_ex_1-Unnamed_105
Genes (6): DDX1, ERCC2, ERCC3, MCM6, RAD50, RUVBL1

Column: mmc3.xlsx-Proteo_PhpC_fam_ex_1-Unnamed_127
Genes (6): CUL4B, ERCC2, ERCC3, FEN1, RAD23B, RPA3

Column: mmc3.xlsx-Proteo_common_107_DEP-Unnamed_1
Genes (107): ACOX3, ADNP, ANXA5, AP1G1, ARHGEF10, ARIH1, ATP6V1B2, ATXN2L, AXL, BGN, BORA, C11orf96, C1QBP, CBX1, CCDC186, CHCHD3, CIC, COG6, COPZ1, CPSF3, CTNNB1, DAB2, DBNL, DCTN1, DDX1, DDX10, DDX39B, DKC1, DNASE1L1, DRG1, EIF3D, EIF4A1, EIF5, ENSA, ERAP1, ERCC3, FAT1, FDFT1, FEN1, FMR1, FYCO1, GART, GATD3, GET4, GNG12, GOLGA5, GSK3B, GYPC, HECTD3, HGS, HNRNPAB, ICMT, IKBKB, LOC102724023, LRCH4, MCM6, MCRIP1, MFN2, MIEN1, MKI67, MMUT, MYH10, MYL10, NDUFS1, NUCB2, NUCKS1, NUFIP2, OTUD4, PALLD, PCYT1A, PEX14, PLEKHO2, PLPP3, PPP1R7, PRDX3, PRKCA, PRMT5, PUS7, RAB1B, RAMAC, REPS1, RIC8A, RILPL1, RMDN1, ROCK1, RPS26, RRP12, SACS, SEC61B, SIRT2, SLC38A2, SPAG9, SSRP1, STIP1, SUPT6H, TACC1, TAGLN2, TBC1D17, TPRG1L, UBA5, UBAP2L, UBE2O, USP47, USP9X, UTP25, WASHC1, ZC3HC1

Column: mmc3.xlsx-Proteo_common_107_DEP-Unnamed_9
Genes (5): BORA, EIF5, HECTD3, ICMT, MYL10

Column: mmc3.xlsx-Proteo_common_107_DEP-Unnamed_17
Genes (9): EIF4A1, ERAP1, GART, HNRNPAB, MCM6, MKI67, PRDX3, PRMT5, SEC61B

Column: mmc3.xlsx-Proteo_common_107_DEP-Unnamed_33
Genes (92): ACOX3, ADNP, ANXA5, AP1G1, ARHGEF10, ARIH1, ATP6V1B2, ATXN2L, AXL, BGN, C11orf96, C1QBP, CBX1, CCDC186, CHCHD3, CIC, COG6, COPZ1, CPSF3, CTNNB1, DAB2, DBNL, DCTN1, DDX1, DDX10, DDX39B, DKC1, DNASE1L1, DRG1, EIF3D, ENSA, ERCC3, FAT1, FDFT1, FEN1, FMR1, FYCO1, GATD3, GET4, GNG12, GOLGA5, GSK3B, GYPC, HGS, IKBKB, LOC102724023, LRCH4, MCRIP1, MFN2, MIEN1, MMUT, MYH10, NDUFS1, NUCB2, NUFIP2, OTUD4, PALLD, PCYT1A, PEX14, PLEKHO2, PLPP3, PPP1R7, PRKCA, PUS7, RAB1B, RAMAC, REPS1, RIC8A, RILPL1, RMDN1, ROCK1, RPS26, RRP12, SACS, SIRT2, SLC38A2, SPAG9, SSRP1, STIP1, SUPT6H, TACC1, TAGLN2, TBC1D17, TPRG1L, UBA5, UBAP2L, UBE2O, USP47, USP9X, UTP25, WASHC1, ZC3HC1

Column: mmc3.xlsx-Proteo_common_DEP_fam_ex_1-Unnamed_5
Genes (31): AFDN, AKT2, ATRX, CDKN1A, COL18A1, CTNNB1, DAB2, EDF1, ERCC2, ERCC3, FAT1, GPX1, GREM1, GSK3B, IKBKB, MYD88, MYO1E, NHERF1, PALLD, PCNA, PLS1, RAB1B, RDX, RILPL1, ROCK1, SLC4A7, STAT1, TAGLN, TAGLN2, TRIOBP, TYMS

Column: mmc3.xlsx-Proteo_common_DEP_fam_ex_1-Unnamed_10
Genes (63): ADAR, BMS1, BOP1, BRIX1, C1QBP, CDC73, CLNS1A, CPSF7, CUL4B, DDX1, DDX10, DDX39B, DDX51, DDX56, DKC1, EIF2S2, EIF3B, EIF3D, EIF3I, EIF4A3, EIF4B, EIF4H, EIF5, ERCC2, EXOSC2, FASTKD2, FBL, FTSJ3, KRR1, LSM2, MALSU1, MRPS7, NOP58, POLR2D, PRMT5, PRPF3, RAMAC, RIOK2, RIOX2, RPL13A, RPL6, RPL7L1, RPLP0, RPS15, RPS17, RPS19, RPS5, RPSA, RRP12, RUVBL1, SF3A2, SF3A3, SFSWAP, SMN1, SMN2, SNRNP200, SRSF9, UTP14A, UTP25, WDR3, WDR55, WDR75, XRN2

Column: mmc3.xlsx-Proteo_common_DEP_fam_ex_1-Unnamed_20
Genes (23): ADAR, AP1G1, C1QBP, CNOT7, DDX60, ERAP1, FBXO38, HTRA1, IFIT1, IKBKB, LRSAM1, NONO, PARP9, PRKCA, RIGI, RPS19, SELENOK, SIRT2, STAT1, STAT2, TOMM70, TRIM44, TTLL12

Column: mmc3.xlsx-Proteo_common_DEP_fam_ex_1-Unnamed_25
Genes (11): ACTB, ADNP, CDKN1A, DAB2, GSK3B, IFIT1, IFIT2, MAP2, PEX14, RACK1, ROCK1

Column: mmc3.xlsx-Proteo_common_DEP_fam_ex_1-Unnamed_30
Genes (55): ARF1, ARHGEF10, ATRX, BORA, BRD4, CALM1, CALM2, CALM3, CAV2, CDC73, CDKN1A, CTNNB1, CUL4B, DCTN1, DCTN3, DRG1, DYNC1H1, EIF4G1, ENSA, ERCC2, ERCC3, FHL1, GSPT1, HNRNPU, KIF23, LIG1, MCM6, MKI67, MYH10, NAA50, NHERF1, NUP62, PCNA, PPME1, PRKCA, PRMT5, RDX, REEP3, RIOK2, RMDN1, ROCK1, RPA3, SIRT1, SIRT2, SMC4, SRSF2, STMN1, TACC1, TBCE, TTLL12, TUBB4B, UBE2E2, UBE2S, USP47, VRK1

Column: mmc3.xlsx-Proteo_common_DEP_fam_ex_1-Unnamed_38
Genes (23): ATRX, DDX1, DDX10, DDX24, DDX39B, DDX51, DDX56, DDX6, DDX60, DHX15, DHX57, DHX8, EIF4A1, EIF4A3, ERCC2, ERCC3, ERCC6L, MCM6, RAD50, RIGI, RUVBL1, SMARCA2, SNRNP200

Column: mmc5.xlsx-PQS_common_selected_58_mRNA_DEP-Information_about_the_58_selected_common_mRNA_coding_to_DEPs_p_0_01_in_both_PDS-_and_PhpC-treatment
Genes (54): ADNP, AP1G1, ARHGEF10, ARIH1, ATP6V1B2, AXL, C11orf96, C1QBP, CHCHD3, COG6, COPZ1, CPSF3, CTNNB1, DBNL, DDX10, DNASE1L1, EIF4A1, EIF5, ERCC3, FYCO1, GET4, GNG12, GYPC, HECTD3, HGS, ICMT, IKBKB, LRCH4, MFN2, MIEN1, MKI67, MYL10, NDUFS1, OTUD4, PLEKHO2, PRKCA, PRMT5, PUS7, REPS1, RILPL1, RMDN1, ROCK1, RPS26, RRP12, SACS, SEC61B, SIRT2, SLC38A2, TAGLN2, TBC1D17, TPRG1L, UBA5, UBE2O, ZC3HC1

Column: mmc5.xlsx-PQS_mRNA_DEP_G4H_score_max-Unnamed_11
Genes (46): ADNP, AP1G1, ARHGEF10, ARIH1, ATP6V1B2, AXL, C11orf96, C1QBP, CHCHD3, COG6, COPZ1, CPSF3, CTNNB1, DBNL, DDX10, DNASE1L1, ERCC3, FYCO1, GET4, GNG12, GYPC, HGS, IKBKB, LRCH4, MFN2, MIEN1, NDUFS1, OTUD4, PLEKHO2, PRKCA, PUS7, REPS1, RILPL1, RMDN1, ROCK1, RPS26, RRP12, SACS, SIRT2, SLC38A2, TAGLN2, TBC1D17, TPRG1L, UBA5, UBE2O, ZC3HC1

Column: mmc6.xlsx-Selected_PQSs_for_in_vitro-Unnamed_2
Genes (9): ADRA2C, ANKHD1-EIF4EBP3, BORA, FEN1, ICMT, MKI67, NEFL, NUCKS1, RILPL1

Column: mmc6.xlsx-PQS_RNA_DEP_vitro-Information_about_the_PQSs_selected_for_in_vitro_investigations_genetic_origin
Genes (8): ADRA2C, ANKHD1-EIF4EBP3, BORA, FEN1, ICMT, MKI67, NUCKS1, RILPL1
